Paper: PMC8849810
Source: Rummagene, which extracts columns of genes from supplementary tables. Genes are given as human symbols even where the study used another organism, and not in the table's order.

Column: BMRI2022-9920744.nxml--Gene
Caption: selected primers were designed by TSINGKE (Qingdao, China), and their sequences are shown in **Table 1**  PCR primers for quantitative real-time PCRCSF1RH2AFVLCKTLR9GAPDH
Genes (5): H2AZ2, LCK, CSF1R, TLR9, GAPDH
